Paper: PMC7757334
Source: Rummagene, which extracts columns of genes from supplementary tables. Genes are given as human symbols even where the study used another organism, and not in the table's order.

Column: main.nxml--Marker
Caption: and intracellular markers is performed using combined antibody cocktails from Tables 2, 3, and **5**  Example Antibody Cocktails for FMO PreparationCD69CD27CD127PD-1CD38CD95CXCR5CD4CLACD19CD14CD45RACD25CD8CD3HLA-DRSum of antibodiesStaining bufferFinal volume
Genes (11): IL7R, CD19, CD4, CD8A, CD14, SELPLG, CXCR5, CD38, FAS, CD27, CD69
